Paper: PMC11034726
Source: Rummagene, which extracts columns of genes from supplementary tables. Genes are given as human symbols even where the study used another organism, and not in the table's order.

Column: v319.xml-Table_4-Unnamed_0
Genes (14): PMS2 MSH2 MITF CHEK2 CDKN2A PALB2 BARD1 MLH1 BRIP1 BRCA1 STK11 RAD51D ATM BRCA2
